Paper: PMC9827063
Source: Rummagene, which extracts columns of genes from supplementary tables. Genes are given as human symbols even where the study used another organism, and not in the table's order.

Column: mmc2.xlsx-UP-Gln0vsGln2_UP
Caption: Multimedia component 2
Genes (138): ANGPTL4, ANKRA2, ANKRD42, ANKRD46, APCDD1L, ASNS, ATF3, ATP13A3, BIRC3, BLTP3A, CCDC78, CCL2, CCND2, CCPG1, CDKN1A, CEP120, CFAP97, CHKA, CPEB2, CPEB4, CSAD, CSGALNACT2, DDAH1, DNAJA4, DNAJB4, DNAJB9, DUSP6, EIF5A2, EOGT, ERN1, ERO1B, F3, FAM43A, FZD6, GDF15, GLS, GOLGA8A, GOLGA8B, H2AC6, HINT3, HYAL3, IDS, IL6, INTU, ITGA1, ITGA2, JCAD, KCNJ2, KCTD15, KLHDC7B, KLHDC9, KLHL2, LACC1, LAMP3, LCA5, LMO7, LPGAT1, LTB4R, LY96, LYPLAL1, MAP3K2, MARS2, MBLAC2, MDM2, MSRB3, MTX3, MXD1, MYCBPAP, NABP1, NALCN, NAV3, NCOA7, NEK7, NFKBIZ, NIBAN3, NT5C2, OLR1, OSGIN1, OTUD6B, OVGP1, P2RY11, PAPPA, PCMTD1, PDE4C, PLK3, PPIL6, PREPL, PRSS23, PSAT1, PSD3, PTPDC1, QRICH2, RAB11FIP2, RAI14, RND3, RNF227, RRM2B, SCML1, SEC11C, SESN2, SIK1, SKIL, SLC23A3, SLC7A11, SLFN5, SMPD3, SPX, SSPN, SSTR1, TGFB2, TMEM267, TMEM47, TMEM68, TNFSF4, TP53INP1, TRAF1, TRIM23, TRIM73, TRIM74, TRMT13, UNC5B, USP53, VCAN, VEGFA, VWCE, WNT5A, XPOT, ZC3H8, ZDHHC11, ZFP3, ZMAT3, ZNF28, ZNF37A, ZNF471, ZNF550, ZNF649, ZNF853, ZXDB

Column: mmc2.xlsx-UP-aKGvsGln2_UP
Caption: Multimedia component 2
Genes (59): ABCC3, ADAMTS12, ANGPTL4, ANKRA2, ARRDC4, C1QTNF1, CCL2, CCND2, CFLAR, CPEB4, CREG1, CSGALNACT2, CXCL1, DNAJA4, DNAJB4, DUSP6, EPHX1, ERO1B, F3, GOLGA8A, GSDMB, H2AC6, HIPK3, HSD11B1, HYAL3, ICOSLG, IL6, JCAD, KCNJ2, MDM2, NABP1, NQO1, OLFM2, PAPPA, PCMTD1, PCSK5, PDK4, PHF10, PLSCR4, PRRG1, PSD3, SCML1, SLC2A12, SPARC, SRPX2, TGFBR2, TMEM59L, TMEM68, TNFRSF21, TP53INP1, TRAF1, TRIM73, TRIM74, USP46, VCAN, WASF3, WNT5A, ZMAT3, ZNF37A

Column: mmc2.xlsx-UP-Gln0vsGln2_DOWN
Caption: Multimedia component 2
Genes (408): AACS, ABCA7, ACACB, ACAT2, ACOT11, ACP3, ADAMTS15, AKAP12, AKR1C3, ALDH3B1, ALDOC, ANLN, ANO8, ANPEP, APCDD1, APOBEC3B, AQP3, ARHGAP11A, ARHGAP11B, ASF1B, ASL, ASPM, ATP8B3, AURKB, BCL2L12, BIRC5, BLM, BORA, BRCA1, BRIP1, BUB1, BUB1B, C1QTNF2, C1RL, C21orf58, CALHM2, CALM2, CAMK1G, CARHSP1, CBR3, CCBE1, CCDC18, CCNA2, CCNB1, CCNB2, CCNF, CDA, CDC20, CDC25A, CDC25B, CDC25C, CDC45, CDC6, CDCA2, CDCA3, CDCA4, CDCA5, CDCA7L, CDCA8, CDK1, CDK2, CDKN2C, CDKN3, CDT1, CEND1, CENPA, CENPE, CENPF, CENPH, CENPI, CENPK, CENPM, CENPO, CENPU, CENPW, CEP128, CEP55, CHAF1A, CHAF1B, CHTF18, CIP2A, CIT, CKAP2, CKAP2L, CKB, CKS1B, CKS2, CLMB, CLPB, CLSPN, CNKSR3, COLEC12, CORO1A, CPNE1, CPZ, CSMD2, CUL7, DBF4B, DBNDD1, DBP, DCPS, DDIAS, DDX39A, DEPDC1, DEPDC1B, DHCR24, DHCR7, DHFR, DIAPH3, DLGAP5, DNMT1, DPYSL3, DTL, DYNC2I2, E2F1, E2F2, E2F8, EBP, EMC9, EME1, ENPP1, EPOR, ERCC6L, ESCO2, ESPL1, EXO1, EZH2, FABP3, FABP5, FADS1, FADS2, FAM111B, FANCA, FANCD2, FANCE, FANCG, FANCI, FASN, FAXDC2, FBLN7, FBXO5, FEN1, FGFR4, FLOT2, FOXM1, FUS, GALNT16, GAS2L3, GBP2, GEM, GINS1, GINS2, GINS3, GINS4, GLYCTK, GMNN, GPR173, GPR85, GPRC5B, GPSM2, GTSE1, H1-4, H2AX, H2AZ1, HASPIN, HAUS4, HAUS8, HCFC1R1, HELLS, HJURP, HMGB2, HMGB3, HMMR, HOPX, IFIT1, IL17RE, INCENP, INPP5J, INSIG1, IQGAP3, ISG20, ITPR3, IVNS1ABP, JPT1, KCNF1, KIF11, KIF14, KIF15, KIF18A, KIF18B, KIF20A, KIF20B, KIF22, KIF23, KIF24, KIF2C, KIF4A, KIFC1, KNL1, KNSTRN, KNTC1, KPNA2, LCNL1, LDHD, LDLR, LIG1, LMNB1, LMNB2, LRRC17, LRRC20, LSS, LXN, MACROD1, MAD2L1, MAMSTR, MAN1C1, MAOB, MAP2K6, MAP3K8, MASTL, MCM10, MCM2, MCM3, MCM4, MCM5, MCM7, MCUB, MELK, MKI67, MND1, MT1X, MTFR2, MVK, MXD3, MYBL2, NACAD, NAGLU, NCAPD2, NCAPD3, NCAPG, NCAPG2, NCAPH, NDC80, NDRG4, NDUFAF3, NEK2, NEURL1B, NHERF1, NIPSNAP1, NRGN, NRIP3, NRM, NSD2, NUDT1, NUDT8, NUF2, NUSAP1, OIP5, ORC1, ORC6, PAFAH1B3, PALMD, PAQR4, PBK, PCCB, PCLAF, PDGFD, PDK1, PEG10, PHF19, PHYHIP, PIANP, PIMREG, PKD1L2, PKMYT1, PKN3, PKP3, PLA2G2A, PLCD4, PLEKHB1, PLIN3, PLK1, PLK4, POC1A, POLA1, POLA2, POLD1, POLE, POLQ, PPFIA4, PRC1, PRELP, PRIM1, PRR11, PRR19, PRRX2, PSD4, PSMC3IP, PSPC1, PSRC1, PTTG1, RAB20, RAC2, RACGAP1, RAD51, RAD51AP1, RAD54L, RARRES1, RBL1, RBMX, RECQL4, REXO5, RFC2, RFC3, RIPOR2, RMI2, RNASEH2A, RNF112, RNFT2, RPL22L1, RPS6KA1, RRM1, RRM2, RUMY2, RUMY3, RUMY4, S100A10, SACK1D, SAP30, SAPCD2, SCD, SCN2B, SDC1, SELENBP1, SEMA3B, SEMA4B, SERPINB1, SFRP1, SFXN2, SGO1, SHCBP1, SHMT1, SHPK, SKA1, SKA3, SLC17A9, SLC25A10, SLC6A6, SLX1A, SMC2, SMC4, SNCG, SNRPA, SOCS3, SPAG5, SPC24, SPC25, SPECC1, SREBF1, SREBF2, STAR, STIL, STMN1, SUN2, SUV39H1, SYNE2, SYTL2, TACC3, TAGLN2, TCF19, TEDC1, TEDC2, TENT5B, TICRR, TIMELESS, TIPE1, TJP2, TK1, TMEM102, TMEM35A, TMEM97, TMPO, TMSB15A, TOP2A, TPPP3, TPX2, TRAIP, TRIP13, TROAP, TTK, TUBA1B, TUBA1C, TUBB, TYMS, UAP1L1, UBE2C, UBE2S, UBE2T, VRK1, VSIR, WDR62, WDR76, XRCC3, ZNF367, ZNF385D, ZNF93, ZWILCH, ZWINT

Column: mmc2.xlsx-UP-aKGvsGln2_DOWN
Caption: Multimedia component 2
Genes (299): ADAMTS15, ANLN, ANP32E, ANXA3, APCDD1, APOBEC3B, ARHGAP11A, ARHGAP11B, ARHGEF39, ARL6IP1, ASF1B, ASPM, AURKB, BIRC5, BLM, BRCA1, BUB1, BUB1B, C1QTNF2, CBR3, CCBE1, CCDC15, CCDC18, CCDC34, CCNA2, CCNB1, CCNB2, CCNF, CDC20, CDC25A, CDC25C, CDC45, CDC6, CDCA2, CDCA3, CDCA5, CDCA8, CDK1, CDKN2C, CDKN3, CDT1, CENPA, CENPE, CENPF, CENPH, CENPI, CENPK, CENPM, CENPN, CENPO, CENPU, CENPW, CEP128, CEP55, CHAF1A, CHAF1B, CHTF18, CIP2A, CIT, CKAP2, CKAP2L, CKS1B, CKS2, CLGN, CLSPN, DBF4B, DDIAS, DDX39A, DEPDC1, DEPDC1B, DHFR, DIAPH3, DLGAP5, DNMT1, DPF3, DPYSL3, DTL, DTYMK, DYNC2I2, E2F1, E2F2, E2F8, EMC9, EME1, ENPP1, ERCC6L, ESCO2, ESPL1, EVI2A, EXO1, EZH2, FABP3, FABP5, FADS2, FAM111B, FANCA, FANCD2, FANCE, FANCG, FANCI, FASN, FBXO5, FEN1, FOXM1, FOXRED2, FUS, GAS2L3, GINS1, GINS2, GINS3, GINS4, GLYCTK, GMNN, GPR85, GTSE1, H2AX, H2AZ1, HASPIN, HAUS4, HAUS8, HELLS, HJURP, HMGB2, HMGB3, HMMR, HOPX, IFIT1, IL17RE, INCENP, INPP5J, INSIG1, IQGAP3, ITGA3, ITPR3, IVNS1ABP, KIF11, KIF14, KIF15, KIF18A, KIF18B, KIF20A, KIF20B, KIF22, KIF23, KIF24, KIF2C, KIF4A, KIFC1, KNL1, KNSTRN, KNTC1, KPNA2, LDLR, LIG1, LMNB1, LMNB2, LRRC17, MAD2L1, MAMSTR, MAOB, MAP2K6, MCM10, MCM2, MCM3, MCM4, MCM5, MCM6, MCM7, MCUB, MELK, MKI67, MND1, MT1E, MT1X, MTFR2, MTHFD1, MVK, MXD3, MYBL2, NCAPD2, NCAPG, NCAPG2, NCAPH, NDC80, NEK2, NR1D1, NRGN, NRIP3, NRM, NSD2, NUDT1, NUDT8, NUF2, NUSAP1, OIP5, ORC1, ORC6, PAFAH1B3, PBK, PCLAF, PCSK9, PEG10, PHF19, PHYHIP, PIGL, PIMREG, PKMYT1, PKN3, PLK1, PLK4, PLP2, POC1A, POLA2, POLD1, POLE, POLQ, PRC1, PRIM1, PRR11, PSMC3IP, PSRC1, PTTG1, RACGAP1, RAD51, RAD51AP1, RAD54L, RBL1, RECQL4, REXO5, RFC2, RFC3, RNASEH2A, RNFT2, RPL22L1, RRM1, RRM2, RUMY2, RUMY3, RUMY4, S100A10, SAPCD2, SCD, SEMA4B, SFXN2, SGO1, SGO2, SHCBP1, SHMT1, SKA1, SKA3, SLC25A10, SLC43A3, SLC7A14, SMC2, SMC4, SMIM10, SNRPA, SPAG5, SPC24, SPC25, SREBF1, STIL, STMN1, SUN2, SUV39H1, SYNE2, SYTL2, TACC3, TBCE, TCF19, TEDC1, TFB1M, TICRR, TIMELESS, TK1, TMEM102, TMEM71, TMEM97, TMPO, TMSB15A, TOP2A, TPX2, TRAIP, TRIP13, TROAP, TTK, TUBA1B, TUBA1C, TYMS, UAP1L1, UBE2C, UBE2S, UBE2T, VRK1, WDR62, WDR76, XRCC3, ZNF93, ZWINT
